Paper: PMC7416559
Source: Rummagene, which extracts columns of genes from supplementary tables. Genes are given as human symbols even where the study used another organism, and not in the table's order.

Column: Table_2.docx-0-Gene_Name
Caption: in MDA-MB-231 alone downregulated COL4A2, COL4A6, LAMA1, LAMA4, LAMB2, and LOX genes (Figure 3D, **Supplementary Table II**)  Click here for additional data file
Genes (8): ITGA1 ITGA10 ITGA11 ITGA2 ITGA5 ITGA6 ITGB3 ITGB7

Column: Table_1.DOCX-0-Gene
Caption: in addition to decreases in the integrins that physiologically interact with these matrix proteins (**Supplementary Table I**)  Click here for additional data file
Genes (8): COL1A1 COL4A1 COL4A2 COL4A6 LAMA1 LAMA4 LAMB2 LOX
